Paper: PMC8356427
Gene lists read by software from the paper's tables and supplementary files (Rummagene). Names were converted to human gene symbols, whatever the organism studied; row order is not kept.

Column: 12864_2021_Article_7755.nxml--Nearest_gene
Caption: After correction, we found **1**  Genome-wide SNPs around significant peaks associated with egg number traitsNELL2LRIG3TSPAN19KITLGENSGALG00000046127ENSGALG00000036169PCDH17ENSGALG00000034638MINDY4, AQP1GHRHRFAM171A1TRANK1AZIN1POU3F2, FBXL4ENSGALG00000034564NCOA1MSNENSGALG00000044799HEPH, HSF3HEPH, GPR83LGPR83L, ENSGALG00000038728ENSGALG00000029764ADGRL3ENSGALG00000041624, GABRA2, GABRA4GRXCR1LUZP2RYR3CCDC88C, PPP4R3AYY1, SLC25A29SLC25A29, YY1SLC25A29WDR25BEGAINKCNMA1SLC15A2, IQCB1CSNK2A2POLR2CHYDINVAC14ITPR1VDAC1ENSGALG00000029896OTOASMURF2ARSG, SLC16A6ENSGALG00000039201, ENSGALG00000005652KAZNC1orf158, ENSGALG00000021598AGO1TAF8CHIASBNO2GAMT, DAZAP1DAZAP1SLC39A3SLC39A3, DIRASCNTFRCAMK4MUSK
Genes (37): TAF8, OTOA, HYDIN, ADGRL3, NELL2, CNTFR, VAC14, MSN, SLC39A3, FAM171A1, SBNO2, DAZAP1, POLR2C, WDR25, ITPR1, SLC25A29, AZIN1, NCOA1, CAMK4, PCDH17, GHRHR, BEGAIN, KCNMA1, GRXCR1, KAZN, TRANK1, SMURF2, CHIA, LRIG3, KITLG, VDAC1, MUSK, AGO1, TSPAN19, RYR3, LUZP2, CSNK2A2

Column: 12864_2021_7755_MOESM1_ESM.docx-0-Table_S1_Genome-wide_SNPs_associated_with_egg_number_traits_4
Caption: After correction, we found **1**  Additional file 1: Table S1. Genome-wide SNPs associated with egg number traits
Genes (61): TMOD1, TSPAN19, SLC25A29, NELL2, KAZN, FAM171A1, CAMK4, DNAJB5, ERC2, TMEFF2, CSNK2A2, BEGAIN, LRIG3, CHIA, MUSK, OTOA, ITPR1, KITLG, ETAA1, TMTC1, SLC16A6, VAC14, NCOA1, SH2D1B, WNT3, PCDH17, HYDIN, CNTFR, CIP2A, TMEM163, AGO1, ANKH, SMURF2, XPR1, MSN, AZIN1, DAZAP1, LUZP2, IQSEC1, WDR25, FNDC3B, POLR2C, ZPLD1, ERC1, KIT, TRANK1, RYR3, KCNMA1, VDAC1, ADGRL3, DENND2A, SLC39A3, COL8A1, DAPK1, YY1, GRXCR1, TMEM72, SBNO2, TAF8, GHRHR, TMEM255B
